Paper: PMC12630681
Gene lists read by software from the paper's tables and supplementary files (Rummagene). Names were converted to human gene symbols, whatever the organism studied; row order is not kept.

Column: 41598_2025_27941_MOESM2_ESM.xlsx-All-ABI3
Genes (269): ABL1, ACD, AGO1, AGO3, AGO4, AKT3, ANAPC1, ANAPC10, ANAPC11, ANAPC15, ANAPC16, ANAPC2, ANAPC4, ANAPC5, ANAPC7, ARG2, ASF1A, ATM, B2M, BCL6, BMAL1, BMI1, BMPR1A, BRCA2, CABIN1, CALR, CBX2, CBX4, CBX6, CBX8, CCNA1, CCNA2, CCNE1, CCNE2, CDC16, CDC23, CDC26, CDC27, CDK2, CDK4, CDK6, CDKN1A, CDKN1B, CDKN2A, CDKN2B, CDKN2C, CDKN2D, CEBPB, CGAS, CITED2, COMP, CXCL8, DNAJA3, E2F1, E2F2, E2F3, ECRG4, EED, EEF1E1, EHMT1, EHMT2, EP400, ERF, ETS1, ETS2, EZH2, FBXO4, FBXO5, FOS, FZR1, GCH1, H1-0, H1-1, H1-2, H1-3, H1-4, H1-5, H2AB1, H2AC14, H2AC18, H2AC19, H2AC20, H2AC4, H2AC6, H2AC7, H2AC8, H2AJ, H2AX, H2AZ2, H2BC1, H2BC10, H2BC11, H2BC12, H2BC12L, H2BC13, H2BC14, H2BC15, H2BC17, H2BC21, H2BC26, H2BC3, H2BC4, H2BC5, H2BC6, H2BC7, H2BC8, H2BC9, H3-3A, H3-3B, H3-4, H3C1, H3C10, H3C11, H3C12, H3C13, H3C14, H3C15, H3C2, H3C3, H3C4, H3C6, H3C7, H3C8, H4C1, H4C11, H4C12, H4C13, H4C14, H4C15, H4C16, H4C2, H4C3, H4C4, H4C5, H4C6, H4C8, H4C9, HIRA, HLA-G, HMGA1, HMGA2, HRAS, ID1, ID2, IFNB1, IGF1R, IGFBP7, IL1A, IL6, ING2, JUN, KAT5, KAT6A, KDM6B, KIR2DL4, LMNA, LMNB1, MAGEA2, MAGEA2B, MAP2K1, MAP2K3, MAP2K4, MAP2K6, MAP2K7, MAP3K3, MAP3K5, MAP4K4, MAPK1, MAPK10, MAPK11, MAPK14, MAPK3, MAPK7, MAPK8, MAPK9, MAPKAPK2, MAPKAPK3, MAPKAPK5, MDM2, MDM4, MIF, MINK1, MNT, MORC3, MOV10, MRE11, NBN, NEK4, NEK6, NFKB1, NPM1, NSMCE2, NUAK1, NUP62, OPA1, PAWR, PHC1, PHC2, PHC3, PLA2R1, PLK2, PML, PNPT1, POT1, PRELP, PRKCD, PRMT6, PTEN, RAD50, RB1, RBBP4, RBBP7, RBL1, RELA, RING1, RNF2, RPS27A, RPS6KA1, RPS6KA2, RPS6KA3, RSL1D1, SCMH1, SIRT1, SIRT6, SMC5, SMC6, SP1, SPI1, SRF, STAT3, SUZ12, TBX2, TBX3, TERF1, TERF2, TERF2IP, TERT, TFDP1, TFDP2, TINF2, TNIK, TNRC6A, TNRC6B, TNRC6C, TOP2B, TP53, TP63, TWIST1, TXN, UBA52, UBB, UBC, UBE2C, UBE2D1, UBE2E1, UBE2S, UBN1, ULK3, VASH1, VENTX, WNT1, WNT16, WRN, YBX1, YPEL3, ZKSCAN3, ZMIZ1, ZMPSTE24, ZNF277
